Source: Rummagene, which extracts columns of genes from supplementary tables. Genes are given as human symbols even where the study used another organism, and not in the table's order.

Genes (71): EXOSC1 YES1 PXMP4 TNFSF10 UBE2D4 RPA1 USP13 PTPRU HOXA9 PHPT1 HHAT NKIRAS2 SLC7A11 C1orf21 ZBTB21 MTURN GMCL1 TIMP2 RNF44 DCTD ITPKC CLMP TUBGCP4 FANCB ATRAID NAV1 EMD PDK4 PSMC3IP TPM1 TBC1D10A KANK3 HAUS3 CORO2A ZNF264 RNF141 PLEK2 KLHL28 MBOAT7 ZBTB7B NEK1 ZNF619 DCUN1D1 CMTM3 TIMM17A HPSE NUF2 CCNB1 SEMA3D VAMP1 HIBADH NDUFAF8 B3GALT4 OTUD4 CNTNAP3 PTS MPC2 LPP MCEE PBK RICTOR ETV1 TIMM13 TCEAL7 FTSJ3 RBPMS SEPTIN10 GCNT2 ZNF470 ZFP69B CASP7
Column: 42003_2024_6230_MOESM5_ESM.pdf-30-ENSG00000136205

Genes (72): KLHL28 ITPKC CLMP RNF44 PTPRU HHAT SEPTIN10 YES1 USP13 EMD ZBTB21 FANCB SLC7A11 ZNF264 NEK1 KANK3 ETV1 C1orf21 TBC1D10A ZNF470 TCEAL7 NKIRAS2 TPM1 HOXA9 CASP7 GMCL1 FTSJ3 RNF141 HAUS3 GCNT2 PHPT1 MPC2 PXMP4 PDK4 NUF2 MCEE TIMM17A HIBADH PBK ZNF619 TIMP2 RPA1 PLEK2 SEMA3D ZFP69B HPSE TUBGCP4 PSMC3IP CMTM3 B3GALT4 UBE2D4 RICTOR NDUFAF8 CCNB1 OTUD4 NAV1 LPP DCTD CNTNAP3 MTURN PTS MBOAT7 VAMP1 EXOSC1 TIMM13 ZBTB7B BTBD8 CORO2A DCUN1D1 ATRAID TNFSF10 RBPMS
Column: 42003_2024_6230_MOESM5_ESM.pdf-30-TNS3

Genes (74): SCAF1 ZNF367 MACF1 ATF3 NEURL2 PFKFB3 CDK5RAP2 PSPN ERMAP PRKAA1 MRPL55 PHLDA3 TRPC1 ASAP3 DCTPP1 EHD3 RABGGTB PLPP4 ZCCHC9 RBFOX2 TPMT TMEM69 PRMT2IP CHMP5 IVD SEMA4C CYB5D1 LRFN3 TAF6L SMOX EEF1E1 BBOF1 SLC33A2 RFC2 LIG4 ESCO2 IRAK4 SLC47A1 DDT MICOS13 TRMT1L LPCAT4 TAF1D CHMP1B HSPG2 SPTBN2 SSH3 SPTBN1 PLEKHF1 SETD1A TACC1 GRK5 BRD9 AEN TP53I13 CCDC85C SNAI1 ZNF789 ISY1 JADE1 RTN4 UVRAG TRIM22 CEP135 FCHO2 N4BP2 GALNT12 MLLT1 FXN SLC9A9 AP5B1 TRIM59 RAD1 PICK1
Column: 42003_2024_6230_MOESM5_ESM.pdf-31-ENSG00000149948

Genes (75): MRPL55 RFLNA FCHO2 TPMT ATF3 PLPP4 UVRAG TAF6L ESCO2 CDK5RAP2 SEMA4C BBOF1 ASAP3 N4BP2 CEP135 SLC47A1 ZCCHC9 ZNF789 LIG4 MACF1 SPTBN2 SLC9A9 RTN4 GALNT12 PRMT2IP TRMT1L RABGGTB LRFN3 NEURL2 AEN PHLDA3 DDT PSPN CCDC85C EHD3 TP53I13 TRPC1 ISY1 DCTPP1 SLC33A2 IRAK4 TMEM69 RBFOX2 JADE1 IVD MLLT1 PICK1 SSH3 PLEKHF1 FXN AP5B1 BRD9 SETD1A TRIM22 CHMP1B TACC1 TAF1D SPTBN1 SCAF1 RAD1 CHMP5 HSPG2 SMOX TRIM59 MICOS13 RFC2 CYB5D1 ZNF367 LPCAT4 PFKFB3 ERMAP SNAI1 GRK5 EEF1E1 PRKAA1
Column: 42003_2024_6230_MOESM5_ESM.pdf-31-HMGA2

Genes (72): FBXO27 RPL7L1 POLD1 BCL7C ASAP2 SERPINB8 TSR1 SLC12A9 ZBTB16 MAP3K8 JADE2 PANK1 NDUFB2 TEX15 CYC1 PPM1H PDLIM1 TAF5L HOOK3 PRIM1 PECR DYRK2 DHFR CREBRF PDAP1 MYADM FLNC CORIN MARVELD2 GGCT NFIX PGP TOMM5 WDR81 LETM2 SELENON NLE1 TRIM41 TET3 FKBP2 ARRDC3 ZNF75A HSPB8 MORC4 CDC42BPA IPO8 ZNF398 SH3GLB2 SGTB IDH2 PIAS3 EVI5 PUS1 LAMA5 CEMIP2 TRAF6 KMT2C PFKFB4 CSF2RB TESK2 RRP1 UACA RPLP0 NT5DC1 ZNF821 TBC1D2 MINDY1 RPP25L ZBTB1 SH3RF3 PIGL ZNF669
Column: 42003_2024_6230_MOESM5_ESM.pdf-32-ENSG00000169718; 42003_2024_6230_MOESM5_ESM.pdf-32-DUS1L

Genes (70): TPI1 TIGD2 MRPL3 EXOSC6 DYNLT2B MPP3 HIC1 C14orf132 LATS2 DCHS1 ARHGAP11A TMEM143 SMPD1 PIP4K2B DDI2 DZIP1L UBE2J1 ARPC1A AASDH PAN2 CACNA2D1 DHX34 STX3 DNAJB9 ARFRP1 SULT1C4 LRP5 SLC2A4RG ARFGAP2 FSTL5 HRAS KCNMA1 METTL23 ZMYND19 CDK1 SSBP2 ATP8B1 EPHA2 MPLKIP AIP POLE3 EPB41L5 DSE EBP TRADD IRF3 PDGFB BCAM RNF207 FAM110A NDST1 TCF4 POFUT2 ITPRID2 STRADA MEX3A MMAB DHX32 NUDT8 RAD18 SPATA20 ELOVL1 CLK2 COL5A2 TAF5 KIFC1 RNF187 EP300 RAPH1 PQBP1
Column: 42003_2024_6230_MOESM5_ESM.pdf-33-ENSG00000152253; 42003_2024_6230_MOESM5_ESM.pdf-33-SPC25

Genes (70): ATP6AP2 PICALM SPOCK1 NUP43 FOXO3 METRNL MAPKAPK2 ACSF2 COMTD1 R3HDM4 MLIP PDE6B PHF2 STX12 BTN2A2 PCF11 AHDC1 MRPS14 TIMM8B FARP2 PTP4A1 DDX50 HMG20A KLC4 CSGALNACT1 ALS2CL MAK16 DHX35 KSR2 KIAA0319L MIDEAS POLR1E PHACTR1 SOS2 E2F2 SAMTOR HINT2 LBR NRIP1 NCEH1 ZNF236 C1orf174 MEF2D RERE MMP2 TGFBI SNX33 PFDN6 NDRG3 DIPK1B OSBPL7 BCAS4 PLCD4 SELENOW GNPTG GATA3 ZNF460 MLXIP ABI3 PLD6 TMEM160 YTHDF3 PIGC ARHGEF3 ACSS2 EED CPSF1 FERMT1 THEM4 CIBAR1
Column: 42003_2024_6230_MOESM5_ESM.pdf-34-ENSG00000120925; 42003_2024_6230_MOESM5_ESM.pdf-34-RNF170

Genes (72): SLC37A1 TMEM255B TNFAIP2 TM9SF1 SPINT1 TOP2B MDFI PRNP DUSP5 NXT1 BUD23 AKIRIN1 GPRASP1 NRCAM VWA8 NUCLEOLIN THG1L PKMYT1 FBXO33 RPRD1A ABR JMY TRAM2 CEP63 PDCL AUTS2 LYN SEC62 DYRK1B PPP1R3B RASSF2 SLC19A1 KIFBP TRAIP SNRPD1 WWTR1 BTG2 RIDA TMCC1 XRCC2 TBC1D9 IL18BP SLC35E4 STK16 ASAP1 MRPL35 NLRC3 BMPR2 KDM8 EVA1B NOL7 FOXK1 CLEC2B DDX55 MAN1C1 RNASEH2C TPM4 GSTCD CAMSAP2 CNOT6 GCC2 IFI6 VARS2 STX5 TMEM212 LYPD1 NAA20 ZNF175 SHMT1 BCDIN3D EXT2 ITGA6
Column: 42003_2024_6230_MOESM5_ESM.pdf-35-ENSG00000116668; 42003_2024_6230_MOESM5_ESM.pdf-35-SWT1

Genes (74): MED30 PHETA1 PYROXD1 SMG6 VPS33B SMARCE1 UQCC6 BABAM2 CRACDL SH3TC1 AKR1E2 ZFAND5 ZNF267 RSRP1 CUL7 ASAH1 CCDC122 TMEM171 RAD9A ARSA GADD45GIP1 PLCG2 CYB561A3 TTC7A MDM4 PACS2 CCDC12 PMF1 WSCD1 UBN1 HNRNPAB NOTCH1 C4orf36 GSTM4 TRIM8 SIN3B TES ATF5 IGFBP6 PPIC ZBED3 MTRFR ZNF154 UBTF LRRC20 CLN6 CADPS2 INPPL1 PIMREG PATJ WIZ SOWAHC REL GEMIN2 CENPK L2HGDH SUPT16H COA7 EXOSC2 NOL12 PEX5 AP5M1 CD109 MAP10 BOP1 NT5DC3 CEP104 MAST4 PEDS1 ZNF302 ADPRH PRKD2 GK SH3PXD2B
Column: 42003_2024_6230_MOESM5_ESM.pdf-36-ENSG00000188735; 42003_2024_6230_MOESM5_ESM.pdf-36-TMEM120B

Genes (72): GCNA ANO6 DPYSL3 AXL CCDC152 MAP2K3 LMAN2L PTTG1 HNRNPH2 FOXRED1 GALK1 ZSWIM1 ACTRT3 ARHGEF15 CAPNS1 TOX CEP290 ARHGEF7 NUDT22 ITGA10 TRIM38 NDUFA13 MYLK CYSLTR1 PRAG1 DOCK8 CHD1L KDM7A TOLLIP SPNS2 ZNF783 LYST MAGED2 SNX30 PIGB HYPK CDK5 DUSP4 PHEX RNF24 TPP1 EIF4A1 CNTNAP3B NACC2 NNMT DPM1 NUFIP2 DUS3L RETREG3 RAD50 DUSP28 PLIN3 DNAJC6 STAT2 H2AZ1 RNLS PFAS MXD1 MED8 UFL1 PAICS HDHD2 RARB CDC42EP2 TUBA4A PRPSAP1 GOLIM4 MED21 RAPGEF4 FCGRT UMPS ZNF784
Column: 42003_2024_6230_MOESM5_ESM.pdf-37-ENSG00000233178; 42003_2024_6230_MOESM5_ESM.pdf-37-RP11-88I18_2

Genes (72): TNFSF15 BMERB1 GNB5 IARS1 CDC25C SMARCA5 LSM5 MYO10 PTTG1IP MAGOH PPT1 PSMC5 STK38L ICAM2 FER HELQ ZNF790 NUBPL TCF25 JMJD1C VIM NEXN ANKRD52 ZNF570 CIC SMPD2 FAM86B1 ATG4D ZNF416 TIMM9 PNPO MAP3K11 GART HPRT1 BCL2L2 CDK9 RFK TPBG DTWD2 OSGEP CEP41 PRDM5 MRPS22 ABCA6 HID1 TXNDC17 YAP1 NES CAT GATB CCND3 RBFA SLC25A23 HYLS1 OSGIN1 XRCC3 TOE1 SHTN1 ERBIN SLC33A1 LRRFIP1 C11orf24 EXOSC7 UBE2V2 RAD54B SHROOM1 PAQR3 ZNRD2 STARD10 EDA2R SIRT6 MRI1
Column: 42003_2024_6230_MOESM5_ESM.pdf-38-ENSG00000103121; 42003_2024_6230_MOESM5_ESM.pdf-38-CMC2

Genes (74): RESF1 PPP2R3B CEP57L1 PIH1D1 CLEC11A MSANTD2 LRRC43 FICD NIPSNAP2 CFAP45 CLMB NDUFS3 CD93 REPS2 SPOUT1 PLEKHA1 CENPA ZNF583 B4GALT6 ATPAF1 RPUSD3 FANCD2 FNBP1 FAM124A CDCA2 TJP2 PIGZ IMMP2L OAZ2 ERCC6 SFRP1 GPR137C PAPSS2 URB2 WDR45 TPK1 RASSF8 TGFBR1 BBS7 HOXB4 GSKIP CDR2L CAPN2 TENT5A RNF217 LRCH4 CENPE CDIPT HECTD2 TSPAN9 ZNF680 ELF4 CYB5A ATXN1L TBC1D20 ZSWIM7 CXXC5 CLCN7 SPTAN1 MTRR CETN2 SOCS3 FNIP1 PAFAH1B3 PCDHGA11 LARP6 LMLN SMDT1 SLC5A6 ZC3H12C RRM1 SNX5 PDHX SARM1
Column: 42003_2024_6230_MOESM5_ESM.pdf-39-ENSG00000151612

Genes (75): IMMP2L TSPAN9 FNIP1 TGFBR1 TENT5A TPK1 REPS2 MTRR CENPA LMLN CLEC11A ELF4 BBS7 FAM124A ZC3H12C MT-ND6 SNX5 ERCC6 CEP57L1 SFRP1 RASSF8 FICD ZNF583 PIH1D1 CAPN2 RRM1 ZNF680 SMDT1 MSANTD2 FANCD2 HECTD2 PLEKHA1 SPTAN1 CDCA2 PAPSS2 PPP2R3B PCDHGA11 CETN2 LRRC43 B4GALT6 CLCN7 RNF217 RPUSD3 CFAP45 ATPAF1 CLMB CD93 OAZ2 ATXN1L NIPSNAP2 GPR137C SLC5A6 SARM1 PAFAH1B3 SPOUT1 CDR2L HOXB4 ZSWIM7 CXXC5 NDUFS3 PIGZ FNBP1 CYB5A CENPE SOCS3 WDR45 TJP2 TBC1D20 LARP6 PDHX RESF1 URB2 GSKIP CDIPT LRCH4
Column: 42003_2024_6230_MOESM5_ESM.pdf-39-ZNF827

Genes (73): DNPEP ADAMTSL3 PDK3 ATG16L2 NDUFAF7 POLA1 ZSCAN12 GINS4 ATP11C NAPEPLD MXD3 CRACR2A FBXL17 GAR1 ZNF354A CPEB4 SEC22A ACOX3 ITGB5 ACOT11 FRYL NNAT C8orf33 MBTD1 TMBIM4 PRPF38A CDH2 ZNF585B POLI KIFC3 PLCD3 LTB4R PHF11 SPATA13 USP9Y MBD1 DCBLD2 LGALSL PPIH MED28 NUDT16 ACAA2 ESAM MED18 KIF24 EVC2 ZMYND8 PHF19 DMD TUT7 ZNF250 LAMA4 ABCA2 OSBPL1A NECAP2 SLC4A11 SLU7 ELAC1 RAVER2 KGD4 ABI3BP SLC6A6 LIMCH1 SARS2 TACC2 ICMT CDCA5 CLCC1 ZNF629 ABCA3 COG4 DSN1 MON1B
Column: 42003_2024_6230_MOESM5_ESM.pdf-40-ENSG00000163607; 42003_2024_6230_MOESM5_ESM.pdf-40-GTPBP8

Genes (72): TMEM204 SPICE1 AMBRA1 HACD1 TRIM52 E2F7 TMEM70 MAP3K2 KCTD3 PKNOX1 CDADC1 ANKRD1 GALNT2 FLOT1 SPTSSA CLPTM1L PYURF ABRAXAS1 PHLDB1 POLR2L PROCR PANK4 SLC44A2 DNAJB14 CFAP45 PLXNA3 CTSZ TRAP1 ZNF708 SYT11 COQ6 ARRDC1 ZBTB34 ZNF423 GNE COL21A1 FST KDM4B SEMA4F NOAZFP CYBRD1 TIAM2 MEX3C ZNF730 GEMIN4 ZMYM6 PLCB4 HAUS4 GTF2A2 KMT2D DPY19L3 CENPO ANKRD13B ATOH8 KATNBL1 CNTNAP1 KDM4A METTL27 IGBP1 RILPL1 SIPA1 NCR3LG1 IFT140 JAM3 MAGOHB BSG CCDC117 SLC39A11 LAMP2 CENPL TMEM214 ZFYVE1
Column: 42003_2024_6230_MOESM5_ESM.pdf-41-ENSG00000107672

Genes (71): SIPA1 MAGOHB PHLDB1 ANKRD13B SEMA4F GALNT2 BSG ANKRD1 KATNBL1 DNAJB14 IGBP1 CTSZ HACD1 MAP3K2 KDM4A GNE CYBRD1 FLOT1 CDADC1 GPATCH11 CCDC117 KCTD3 DPY19L3 SYT11 ZNF708 MEX3C AMBRA1 IFT140 POLR2L JAM3 LAMP2 CENPO SLC39A11 SPTSSA CENPL ZNF730 ZBTB34 FST TIAM2 METTL27 CLPTM1L COQ6 SLC44A2 PLXNA3 PYURF COL21A1 SPICE1 NCR3LG1 ABRAXAS1 ARRDC1 GTF2A2 KDM4B E2F7 PKNOX1 PROCR TRAP1 TMEM214 ZNF423 GEMIN4 PLCB4 PANK4 ZFYVE1 RILPL1 ZMYM6 TRIM52 NOAZFP CNTNAP1 ATOH8 HAUS4 TMEM70 TMEM204
Column: 42003_2024_6230_MOESM5_ESM.pdf-41-NSMCE4A

Genes (73): KBTBD7 ZNF445 DDX19A EPHB2 FRS2 EML2 TGFB1 RFC4 ENPP2 SOX7 SNCA PTPN14 TTC12 UPF1 DLG4 ADAM9 GEM ATP6V1G1 SOS1 ZNF260 COX14 PPP1R26 SACK1D DENND10 DUSP7 TM4SF1 CD82 GPAT2 CEP97 NHSL2 MUL1 LMBRD1 TMPO PPAN EDEM3 FAM131B PARP4 SH3BP5 LSM4 ZKSCAN4 TRIB3 SAMD9 KLF15 INTS3 ZNF638 SMARCAL1 PLSCR1 WDR4 SLC9D1 B3GALT6 PITPNC1 RCBTB2 MTARC1 SOX17 CLIP2 PSME4 PDE4DIP FABP5 TNKS2 HEG1 ACER2 KLHDC1 LSM7 RB1CC1 CAMTA1 HDHD5 PEX3 THEM6 C1GALT1C1 MICAL3 GPCPD1 CDAN1 RDH10
Column: 42003_2024_6230_MOESM5_ESM.pdf-42-ENSG00000164048

Genes (74): PEX3 DLG4 FRS2 GEM KLHDC1 ACER2 PPAN GPCPD1 PTPN14 CLIP2 PPP1R26 RDH10 FABP5 ENPP2 PSME4 KLF15 EML2 SOX7 SH3BP5 ATP6V1G1 SACK1D B3GALT6 EDEM3 TTC12 UPF1 PITPNC1 SLC9D1 MTARC1 TM4SF1 HDHD5 TSTD3P LSM7 COX14 WDR4 C1GALT1C1 NHSL2 CEP97 EPHB2 PDE4DIP RFC4 CD82 FAM131B TGFB1 GPAT2 INTS3 ADAM9 THEM6 ZNF638 DUSP7 DENND10 PARP4 ZNF445 LMBRD1 TRIB3 SOS1 KBTBD7 RCBTB2 CAMTA1 MUL1 TMPO SMARCAL1 TNKS2 ZKSCAN4 SNCA MICAL3 RB1CC1 HEG1 ZNF260 PLSCR1 SOX17 LSM4 SAMD9 DDX19A CDAN1
Column: 42003_2024_6230_MOESM5_ESM.pdf-42-ZNF589

Genes (71): TIMMDC1 TGFB3 DKC1 HSCB ZNFX1 SFI1 CAVIN1 TBC1D17 SIPA1L3 ZNF630 NUP85 OSTC USP20 CCDC92 GPR180 C6orf136 MSTO1 PHAF1 PHGDH MAN2A1 TIFA ZMIZ1 SHROOM2 MCTP1 WDR73 MANEA UQCC5 CTIF ABHD2 ILK MID1 GTPBP2 GPR161 SMURF1 DGKH DNASE2 GALNT6 CTNNA1 EXOSC3 SPHK2 CCND1 TCP11L2 CDKN2A MGAT5 ZNF319 MFGE8 RHBDD2 TYK2 TMEM237 EIF3C ARRB2 BBLN MEGF9 CRAT FBXO4 PIF1 TPRKB ELAPOR2 CD58 NBR1 ATP6V1B2 FLNA RNPEPL1 CHST11 MSH3 DVL2 PTP4A3 TICRR DMPK CAV2 CFAP46
Column: 42003_2024_6230_MOESM5_ESM.pdf-43-ENSG00000066583; 42003_2024_6230_MOESM5_ESM.pdf-43-ISOC1

Genes (72): TRIP11 MYOF SPIN3 TTC31 MROH1 ZBTB4 ERMARD RPS11 ODC1 ZNF22 STK17A SF3B6 PKP4 MAP7D1 NTMT1 ZNF649 NUDT21 LDB2 TRPS1 MIEN1 GPX7 CUL2 SCHIP1 THAP6 COG7 SAPCD2 SDC4 MLLT1 RPS27A SMIM26 SDE2 NBEAL1 GATD3 ERP29 MARS2 UBE2J2 DLST KCNJ2 GNAI2 PLA2G4A LANCL2 NR2F2 SEMA3A PIGS PPP1R9A TMEM138 TSEN2 ZBTB14 ABCA10 CUEDC2 AFMID STIM1 ZNF558 DMAP1 IFT56 RPL8 DUSP19 ITPRIPL1 ZNF568 STXBP2 IFRD2 CYB5R4 HERC6 CDT1 PTGR3 SCYL2 HECTD4 TMEM205 ZBTB38 EXOSC5 CES2 TBC1D16
Column: 42003_2024_6230_MOESM5_ESM.pdf-44-ENSG00000204540; 42003_2024_6230_MOESM5_ESM.pdf-44-PSORS1C1

Genes (72): MCRS1 TEX264 NUAK1 DLD STX10 MTCL2 CHAC1 FKBP11 EIF1AY RNF13 SPAG1 GTF2H2C DNAAF4 RBM23 AP1S3 PNRC1 LYSMD3 EFNB2 AMOTL2 GNAI1 NUDT6 ZNF688 NGRN HEATR3 SNX9 RUMY2 NHLRC3 CASP4 SLC20A2 SYNJ1 SLC25A5 PARVA LRRC58 KIF18B COG1 PARVB MYO5B ASNS LIX1L PKIA FMNL2 KLC2 TNFRSF12A PERP ZDHHC4 KIAA1549 ZFC3H1 SUV39H2 WDR41 PHC3 TMEM175 HILPDA GSK3B ASB8 CMAS NEMP2 GCOM1 PPP4R2 CPEB2 IFITM2 LNPEP SERTAD3 F11R RBP1 PPWD1 DHX33 TGFBR2 DCAF6 HES4 PNPT1 AJUBA TLE6
Column: 42003_2024_6230_MOESM5_ESM.pdf-45-ENSG00000139826; 42003_2024_6230_MOESM5_ESM.pdf-45-ABHD13

Genes (71): ENG TEF PHF10 CTC1 MRPS18A VARS1 MVD REXO5 TCEAL1 CHIC2 PXN RASIP1 POLR2F UBN2 R3HCC1 CHCHD4 GTPBP6 PRUNE2 CREBBP TMSB15B ABHD14A MBD4 MIOS TRIM6 ZNF18 AP4S1 ZNF329 PCID2 KLF3 JAK3 MSMP PRPS2 AMIGO1 STIL AGK STK33 NOB1 ACSF3 HEXIM2 KIF4A SKA2 KLHL42 AADAT LZTS2 PPP1R3E OSER1 SSBP3 LRP1 MGAT1 ARHGAP4 EFTUD2 ZXDC LAMP1 ZNF620 TTC39C ZMYM5 CRLF3 PDLIM4 PTPRJ RMI2 PGBD4 VAMP8 NFYA SRM LRR1 POLD3 ZNF471 KCTD11 SLC38A1 PLPP5 PCDHGB7
Column: 42003_2024_6230_MOESM5_ESM.pdf-46-ENSG00000152332

Genes (71): ZMYM5 PCID2 PTPRJ ENG LAMP1 CTC1 CHIC2 PXN VARS1 PLPP5 ZNF18 PCDHGB7 MSMP PRUNE2 TBC1D7 MVD AGK HEXIM2 CRLF3 GTPBP6 ACSF3 ZNF620 MRPS18A ARHGAP4 PRPS2 RASIP1 POLD3 CREBBP KCTD11 RMI2 TTC39C CHCHD4 AMIGO1 ZNF471 TMSB15B PGBD4 LZTS2 POLR2F PDLIM4 KIF4A R3HCC1 PHF10 TEF JAK3 SLC38A1 NOB1 KLHL42 AP4S1 STIL STK33 SSBP3 SRM ZXDC KLF3 TRIM6 LRR1 NFYA VAMP8 UBN2 EFTUD2 SKA2 PPP1R3E MIOS MGAT1 MBD4 ABHD14A ZNF329 OSER1 AADAT TCEAL1 LRP1
Column: 42003_2024_6230_MOESM5_ESM.pdf-46-UHMK1

Genes (70): DPP4 ZCCHC4 SDHD ZBTB2 SRPRA MDFIC TAF15 RTN2 TDRD9 TSHZ1 ITGA3 ISG20L2 COPS6 MFHAS1 HEXB CSGALNACT2 MCM3 TIE1 ATF7 RSPH3 GMFG NXPE3 TMC7 PM20D2 AP2A2 SYT15 PLK4 FAM168A BOLA2B DCK NCAPD3 VPS13C TTC7B WDFY3 LPCAT2 ISG15 MYO1C LMNB1 SYNPO ARL4D KIAA1586 NMNAT1 QSOX2 TMEM86A NUP35 WASHC2C C2CD2 USP18 CFAP251 FAM219B BRD3 TECR SYTL4 B4GALNT4 P3H3 GPAT3 PEG10 PRKACA CDCA3 GPR37 SPC24 IFI27L2 S100A11 SHCBP1 MCTS1 FCHSD1 SGMS2 DEDD2 IFT172 NCK2
Column: 42003_2024_6230_MOESM5_ESM.pdf-47-ENSG00000123124

Genes (69): TAF15 TDRD9 DCK SGMS2 CFAP251 ZCCHC4 SRPRA BOLA2B SYNPO WASHC2C DEDD2 QSOX2 WDFY3 GPR37 SDHD VPS13C USP18 FAM219B NCK2 COPS6 ARL4D PLK4 HEXB LMNB1 SPC24 RTN2 RSPH3 FAM168A MCTS1 LPCAT2 TMEM86A FCHSD1 GMFG CDCA3 ITGA3 DPP4 AP2A2 KIAA1586 PM20D2 S100A11 NUP35 BRD3 MCM3 SYT15 C2CD2 SHCBP1 MYO1C TTC7B TIE1 NCAPD3 TMC7 CSGALNACT2 ZBTB2 IFT172 PRKACA ISG15 NMNAT1 TSHZ1 IFI27L2 SYTL4 PEG10 TECR ATF7 NXPE3 MFHAS1 MDFIC B4GALNT4 P3H3 ISG20L2
Column: 42003_2024_6230_MOESM5_ESM.pdf-47-WWP1

Genes (72): CYFIP2 RAMP2 GRINA SLC35B3 CELSR1 TRAPPC1 METTL8 HAS3 MYO9B ADARB1 GMFB KPTN ORC2 GLT8D1 SMARCD2 ARHGEF18 SMYD3 RPA2 RNF169 TMEM209 MMP17 ZCCHC17 SH3GL1 AP5S1 GAB2 TBXAS1 TAP1 MYCBP SHC3 HDAC11 FRMD6 ABHD17A UTP14A HOXD9 LMNA R3HDM2 FAAP20 ERCC4 MGRN1 PKN1 PLEKHG3 SH3D19 BRD1 LIMK2 CNN2 METTL26 ATP6V0D1 RAB18 TMEM230 ZER1 RP2 CENPV IGFBP7 TNPO1 MAN2B1 PARPBP TM6SF1 ARL16 IER3 DDX11 TEX30 GSAP HSPE1 STOML1 CCDC71 UBR4 SLC25A32 BRI3 ZNF879 PTPA MCAM ZDHHC7
Column: 42003_2024_6230_MOESM5_ESM.pdf-48-ENSG00000246273; 42003_2024_6230_MOESM5_ESM.pdf-48-SBF2-AS1

Genes (71): SRP19 ZNF761 VASH1 PRMT7 ETV4 TMLHE NDUFA2 KLRG1 SLC2A13 BUB1 ZBTB6 BAIAP2L1 SRSF7 AP3D1 SMCO4 KAT14 DIAPH2 CDKN2C MMAA DCLK1 CEP170B EMC9 JMJD6 HGSNAT POLR1H WRAP53 RPS13 ANKRD36 ASCC3 HTRA2 TAF7 KCTD2 SNX29 SIRT2 GNA11 FUT1 PARS2 MMS22L MRPS15 SRRD ZNF613 KRT10 SLC11A2 SQLE LMBRD2 BIRC5 COA1 TRIM5 RNF111 WTIP CACNB3 SIVA1 FNBP1L VSIR VPS37B DNAJC16 PNN SDCBP ETNK2 SAP30L KCTD9 CMTM6 PURG SIK1 RBBP9 NMRAL1 SLC25A25 FBXL6 TUBB4B KCNAB2 PFN2
Column: 42003_2024_6230_MOESM5_ESM.pdf-49-ENSG00000025434

Genes (71): CACNB3 BUB1 ANKRD36 AP3D1 KRT10 SNX29 ZBTB6 HGSNAT TAF7 TRIM5 ETNK2 RNF111 BAIAP2L1 TMLHE DCLK1 POLR1H PARS2 IQCJ-SCHIP1 FUT1 VPS37B HTRA2 MRPS15 CDKN2C LMBRD2 SRP19 KCTD2 GNA11 MMS22L FBXL6 SQLE ASCC3 WRAP53 PRMT7 COA1 SIRT2 CEP170B CMTM6 SLC2A13 VSIR KCNAB2 FNBP1L VASH1 PFN2 PNN BIRC5 NDUFA2 DNAJC16 WTIP SAP30L RPS13 SIK1 EMC9 SIVA1 KLRG1 SRRD ETV4 NMRAL1 KCTD9 SLC25A25 SMCO4 ZNF761 ZNF613 JMJD6 SRSF7 DIAPH2 SDCBP RBBP9 TUBB4B PURG SLC11A2 MMAA
Column: 42003_2024_6230_MOESM5_ESM.pdf-49-NR1H3

Genes (72): MRPL43 RAB20 TGFB2 DNAJC4 CTSC CHAF1A TRIM56 MOV10L1 SASH1 B3GALNT1 COPZ2 PRKCH PCSK7 SDHAF3 SPAG5 ARHGAP17 POLR1C THYN1 COL8A2 SIRPA SYNCRIP ADGRF5 SCFD2 NOP53 HK2 PI4K2A SZT2 RALB DIDO1 SRC OXCT1 NICN1 TMEM170A MTAP LIN9 SLTM XRRA1 HSDL2 LRRC8C KCTD5 RFLNB ARL8A SERTAD1 RO60 DPCD MCU MRPS25 CCDC7 CREB3L2 SCD H3C8 KIRREL1 ZNF525 S1PR1 COL1A2 MYLIP NMT2 GSDMD PIN1 CLEC1A LANCL1 RAB1A MED15 ADD3 USE1 FIS1 RPL12 TGIF1 FAT4 ATM PINLYP LSM12
Column: 42003_2024_6230_MOESM5_ESM.pdf-50-ENSG00000118263

Genes (73): NICN1 OXCT1 KIRREL1 ARL8A SIRPA NOP53 LRRC8C CCDC7 COL8A2 XRRA1 SDHAF3 CLEC1A GSDMD CTSC RO60 ADGRF5 TRIM56 SLTM MYLIP DPCD SERTAD1 CHAF1A MOV10L1 FAT4 SYNCRIP PRKCH COPZ2 TGFB2 RPL12 USE1 SRC HSDL2 B3GALNT1 PCSK7 LSM12 LIN9 SASH1 MED15 LANCL1 RAB1A MCU ATM MRPL43 DIDO1 SPAG5 RFLNB PINLYP TMEM170A CREB3L2 MTAP ARHGAP17 S1PR1 ADD3 PI4K2A SZT2 MRPS25 COL1A2 PIN1 TGIF1 H3C8 RAB20 ZNF525 SCFD2 THYN1 FIS1 DNAJC4 SCD RALB NMT2 POLR1C KCTD5 HK2 LCOR
Column: 42003_2024_6230_MOESM5_ESM.pdf-50-KLF7

Genes (72): EIF4G1 LAS1L APAF1 SHROOM4 KIAA1328 GPSM1 AP2B1 TRAPPC6A EML3 MORN1 H2BC8 RTTN ZNF662 ATL2 LIN52 ATMIN LOC122539214 KLHL7 SLC8B1 CNPY2 SMAD3 TAOK1 CCNDBP1 ABCB9 RPS12 NAA30 TMEM131 GLIPR1 ZFAND4 TDG RIOK3 CCDC14 TOM1 ARSB TSPAN13 PINK1 ESYT2 NTHL1 ZSCAN2 SLFN13 CRACR2B UBE2Z USP44 RGL2 USP9X ZNF254 FGFRL1 NSF TMTC3 KIFC2 ARID3B NIT1 EXOC5 STAB1 SUSD6 DDR1 UCK2 TATDN3 BCL7A ATP13A3 TLR1 SMCHD1 PSMD5 MAP9 CCDC90B JAG2 ATP6V1E1 HABP4 MTFR2 CREB5 ACP6 CDKN2AIP
Column: 42003_2024_6230_MOESM5_ESM.pdf-51-ENSG00000001630

Genes (71): EML3 USP44 TRAPPC6A JAG2 CCDC14 NIT1 CRACR2B RGL2 RIOK3 ARHGAP11B STAB1 ACP6 HABP4 ZNF662 MTFR2 TOM1 MAP9 FGFRL1 LIN52 SMCHD1 EXOC5 KIFC2 TMEM131 SLFN13 SMAD3 TATDN3 CCNDBP1 APAF1 GPSM1 ZSCAN2 EIF4G1 TLR1 TSPAN13 RPS12 ATP6V1E1 PINK1 PSMD5 USP9X CNPY2 NTHL1 ATMIN NAA30 KLHL7 KIAA1328 ZNF254 NSF LAS1L MORN1 BCL7A UCK2 SHROOM4 SUSD6 DDR1 ATL2 UBE2Z ESYT2 CDKN2AIP GLIPR1 TMTC3 RTTN SLC8B1 ARSB CREB5 CCDC90B ARID3B TDG ATP13A3 ABCB9 AP2B1 ZFAND4 TAOK1
Column: 42003_2024_6230_MOESM5_ESM.pdf-51-CYP51A1

Genes (73): ZNF517 CARD19 ZMAT5 PRMT5 EIF2B4 AFF4 TRAPPC4 ZNF84 POLG CBX7 INTS14 TARBP1 TUG1 CD164 NALCN GINS1 CCDC134 CYP2U1 ZNF268 MYO1E WDR35 ECHDC2 FANCA RUNX1T1 KLF16 MAPK6 STAMBPL1 HSD11B1L GTF3A ZNF786 GALM METTL25 NOP14 EMP2 PHLPP2 CDYL CEP170 ANKH PRELID2 NRP2 ENOPH1 ZNF28 ARHGAP22 CETN3 SELENOH MCRIP2 PPP1R11 HK1 AK4 HLA-A NEK4 SHARPIN UBE2N LCLAT1 CHTOP VPS16 ZNF836 HCFC1R1 TMEM60 SNRPF PKM SLC66A1 ANXA2 CHAMP1 RPH3AL KDM6A LRP10 ZNF433 FPGT ULBP1 DHRS12 OPTN FLCN
Column: 42003_2024_6230_MOESM5_ESM.pdf-52-ENSG00000168495; 42003_2024_6230_MOESM5_ESM.pdf-52-POLR3D

Genes (70): KIAA0930 ZNF581 DDX19B NFIA TMEM218 RRP36 MME GOLGA2 CRPPA NDC1 PAF1 SRPX2 ZSCAN31 GCKR PPP4C CYRIB UBXN2A FAM53B VTI1B CHST10 TPST2 NDUFA3 SBNO2 TMEM156 HDDC2 NDUFS6 HDAC4 LMBR1 ZSWIM4 CYP2R1 HIRA SLIRP GANC RFWD3 ZNF74 ZNF217 PPP6R1 C4orf33 BORCS7 MB21D2 ZNF362 TFCP2 MFSD2A ZNF480 TBC1D31 DFFA ATP7A WDR26 PDGFA GTF2A1 PCDH7 TNFRSF11A CCNYL1 ZNF569 ZNF69 SFXN3 CHST3 TMEM231 TXN2 RPTOR MIDN FEZ1 NDUFAF2 ZC3H13 ABCB1 CLEC16A POLR2C URGCP ETV6 PLAAT1
Column: 42003_2024_6230_MOESM5_ESM.pdf-53-ENSG00000088832; 42003_2024_6230_MOESM5_ESM.pdf-53-FKBP1A

Genes (74): LSM14A TANC1 LRRC14 PACRGL UBE2E2 TANGO6 PRMT1 LYAR ZNF726 CSNK1G3 CYTH3 RHNO1 ATP9B JKAMP NR2C2 NNT RNF138 CDK5RAP3 ATP6AP1 COL18A1 RASA3 SLC36A1 ZNF639 MECOM ZBTB41 OXNAD1 PNRC2 UBE3B PRDM15 EPOR ERCC5 NPC1 PTCH1 VMA21 GCLM VPS25 GOLGA4 ARHGAP1 IQCH METAP1D PPIP5K2 TRMT11 CKS1B GIT2 ENSA TEX2 DCLRE1A ZNF892 PBX3 PRR12 NDUFS5 RIMOC1 RORA C5orf34 CEPT1 EIF3J MAPK8 KIF27 RPS27 ASF1B GPD1L GRAMD4 RIMKLB PER2 KLF6 ZNF792 RAP2C CUTA NCOA2 APOBEC3D LCA5 B3GALT9 RPS25 TMEM132A
Column: 42003_2024_6230_MOESM5_ESM.pdf-54-ENSG00000148655

Genes (72): RHNO1 RPS25 SLC36A1 RNF138 TEX2 UBE3B PNRC2 CKS1B RORA GOLGA4 GCLM PRMT1 CEPT1 VPS25 VMA21 KLF6 MAPK8 METAP1D PTCH1 PPIP5K2 TRMT11 RAP2C COL18A1 JKAMP ERCC5 TMEM132A NR2C2 APOBEC3D LSM14A RIMKLB IQCH ATP6AP1 KIF27 CYTH3 RIMOC1 TANC1 PACRGL LRRC14 ENSA RASA3 CSNK1G3 CDK5RAP3 MECOM PBX3 PRR12 DCLRE1A OXNAD1 ZNF792 ZNF639 EIF3J RPS27 EPOR NNT GRAMD4 NPC1 PER2 ATP9B NCOA2 CUTA C5orf34 LCA5 GPD1L UBE2E2 TANGO6 ZBTB41 PRDM15 NDUFS5 ARHGAP1 ASF1B ZNF726 LYAR GIT2
Column: 42003_2024_6230_MOESM5_ESM.pdf-54-C10orf11

Genes (73): SMYD2 LDLR ADPRM RIOK1 SHMT2 ZYX PACSIN2 SIDT2 CDC42SE1 PCDHGA12 SHPRH CLTCL1 CDH13 PRKRA MLST8 SLMAP EGFL8 SLC37A4 NRM MRPS16 PPARGC1B TRIM4 RNF31 PROSER1 TMEM45A COL5A1 PTHLH RABAC1 MAP1B EXOC6 SNAP29 PSMG1 RPS18 RUMY1 ATP6V1D UBIAD1 SPATS2L CARMIL1 BANF1 DTD2 GPSM2 BPTF ROBO4 C12orf60 LMBR1L HBEGF BBS12 H4C13 DUSP3 TDP1 RPP14 H2AZ2 C1R TMC6 ARG2 IGIP CACNB1 PBDC1 ID2 CCDC167 GUSB FBXW4 HEATR6 ZNRF1 S100A10 WDR12 WDR46 CLPTM1 SERPINE1 ARID1B MRM3 POLD2 CEBPB
Column: 42003_2024_6230_MOESM5_ESM.pdf-55-ENSG00000160124; 42003_2024_6230_MOESM5_ESM.pdf-55-CCDC58

Genes (74): RBIS NOC3L TMEM35A IL4R TMEM220 ESD KLHL15 ANKAR DDIT4 GLA ZNF184 DST DRC11 ABCA1 PSMB8 C4orf46 TUBGCP3 SERINC3 CIT THAP7 RBX1 ZNF346 SWAP70 SNRNP48 PIP4K2C RNF19B FGD6 WASHC2A ZNF699 ARMC5 BRD8 ZNF681 CHRNA5 SMARCAD1 CCDC126 ASS1 ZNF286A BMF SLC26A11 EDEM2 CTPS1 PIGG ETS1 KIAA0232 B3GNT8 DDX51 LTA4H NDUFS4 FBXW2 ANKMY1 DPH2 KLHDC2 LAYN RABL2A ZNF318 KLHL8 CABLES1 CEP19 TREX1 RAG1 ARL6IP6 DPF3 RPL31 TRIM2 RBPJ WDR6 TRPM7 ARID2 INTS6L ATAD2 XRCC1 MAP3K14 MEN1 MOAP1
Column: 42003_2024_6230_MOESM5_ESM.pdf-56-ENSG00000141556

Genes (73): LAYN KLHDC2 FBXW2 ARID2 DRC11 MEN1 DDX51 CIT TMEM35A NOC3L MAP3K14 ABCA1 B3GNT8 ZNF681 RBPJ RAG1 ESD CCDC126 FGD6 ATAD2 ANKMY1 CABLES1 BMF KLHL15 KLHL8 ASS1 RABL2A ETS1 TMEM220 C4orf46 INTS6L TUBGCP3 LTA4H WDR6 BRD8 DDIT4 PSMB8 NDUFS4 ZNF286A CHRNA5 ANKAR DST PIGG ARL6IP6 PIP4K2C ZNF318 DPF3 THAP7 TREX1 DPH2 KIAA0232 SMARCAD1 CTPS1 ZNF184 GLA RBX1 ZNF346 SWAP70 ARMC5 SNRNP48 XRCC1 CEP19 RNF19B IL4R RPL31 RBIS TRIM2 TRPM7 ZNF699 SERINC3 MOAP1 SLC26A11 EDEM2
Column: 42003_2024_6230_MOESM5_ESM.pdf-56-TBCD

Genes (67): ATP11A SLC10A7 BET1 MIA3 PPIF CTNNB1 SLC46A1 HOXB2 PITPNM1 PEX2 TIMM10B HYAL2 RAB3D ZCCHC14 LUZP1 SNX4 ZNF280B IFT38 MFN1 SLC41A2 GVQW3 RPL28 TMEM192 NLK ACAD9 TMEM121 AMMECR1 SYT1 CTSD ASCC1 RRS1 SP2 MAN1B1 SOAT1 BLTP2 SPEF2 BIN3 SEPSECS ZNF90 H4C12 KDM5D UBAC1 ARHGEF2 MFSD8 CYFIP1 PEAK1 BNC1 LRRC17 SLC25A21 PHF12 TSPAN12 GGA2 TGFB1I1 PLCB1 RBM4 UGGT2 THAP3 ALDH9A1 SEPTIN11 GAK RBM28 SHE FBL KLHDC4 SMCR8 ZNF134 PPP1R37
Column: 42003_2024_6230_MOESM5_ESM.pdf-57-ENSG00000168792

Genes (66): CYFIP1 PEX2 SLC10A7 NLK IFT38 TMEM121 RPL28 HYAL2 ACAD9 CTNNB1 PPIF MAN1B1 HOXB2 RRS1 PHF12 SPEF2 PITPNM1 BNC1 SMCR8 BET1 BIN3 SLC46A1 TSPAN12 LUZP1 PPP1R37 SHE MFSD8 UGGT2 ZNF134 PLCB1 ASCC1 CTSD ZCCHC14 SP2 MFN1 SLC41A2 AMMECR1 ZNF280B THAP3 SEPSECS SLC25A21 TGFB1I1 KLHDC4 ARHGEF2 UBAC1 BLTP2 GGA2 MIA3 SOAT1 RBM28 ALDH9A1 GAK PEAK1 H4C12 SNX4 ZNF90 TIMM10B RBM4 SYT1 LRRC17 ATP11A KDM5D SEPTIN11 FBL TMEM192 RAB3D
Column: 42003_2024_6230_MOESM5_ESM.pdf-57-ABHD15

Genes (75): SSU72 OTUD1 MRPS12 ELP6 KCTD7 SBNO1 ARHGAP19 FECH ADAM17 ZNF721 RBM24 RINL TPST1 C21orf91 NR2F6 PA2G4 MAP4K2 AAGAB NMI UBR2 ALKBH2 MEDAG CCNJL PPP1R7 RTL6 ZNF197 SLX4 CLDN5 TSR2 CUEDC1 TLR3 NUFIP1 SLC12A6 MPST PRDX2 ZNF12 LIN54 SMIM13 TMEM126B ARHGAP29 FZD6 WDR47 CD2BP2 TBCEL RABGGTA LUC7L RNMT APH1B KIF7 TRIM45 PLA2G12A MT1A TSFM HEBP2 ACBD6 PGD IKBKG BMP1 CTSO CUX1 RHOF GRN ZFPM1 TIAL1 RECQL5 IAH1 MMS19 LAMB1 UROD FILIP1L EMC7 COQ8A CCNJ CD274 PSMD2
Column: 42003_2024_6230_MOESM5_ESM.pdf-58-ENSG00000084090; 42003_2024_6230_MOESM5_ESM.pdf-58-STARD7

Genes (68): CCM2 CDKN1C RASSF9 ERG28 NUP160 DNASE1 ZNF547 USB1 POGLUT3 ANAPC4 CHD9 BMI1 BLZF1 PHF5A EXOSC9 PAQR8 SPRYD3 BLOC1S4 RUBCN PTGR1 AKAP11 NOX4 OAF ZNF514 PITHD1 TAB3 PRMT2 TIRAP CCDC24 APLP2 KIAA0753 PRICKLE2 JOSD2 TSPAN14 UFC1 RMC1 TPGS2 RALGAPA1 TIPE1 TMEM254 MRPL45 CSTF2T TWNK ARID4B SYNE1 FOXJ3 SPECC1 BCAT1 PDGFC COPRS PUS7 CALR ARL6IP1 CCDC57 SNRNP35 ICE2 USF2 YWHAH LRRC8D APRT CENPP SPIDR MKRN2 DYM CLOCK ZNF747 NHERF1 ARHGDIA
Column: 42003_2024_6230_MOESM5_ESM.pdf-59-ENSG00000127804

Genes (67): KIAA0753 TPGS2 PAQR8 USF2 CSTF2T SNRNP35 ZNF547 ANAPC4 YWHAH FOXJ3 PRICKLE2 ARL6IP1 CDKN1C TAB3 PITHD1 RMC1 ZNF747 ICE2 NOX4 SPECC1 OAF UFC1 PRMT2 CALR MRPL45 TSPAN14 POGLUT3 USB1 TIRAP SPRYD3 SYNE1 ERG28 MKRN2 CCDC57 ARHGDIA RUBCN CLOCK COPRS PUS7 APRT TMEM254 APLP2 CCM2 ZNF514 BCAT1 CENPP EXOSC9 SPIDR PTGR1 CHD9 BMI1 TIPE1 NHERF1 ARID4B DNASE1 DYM BLOC1S4 NUP160 AKAP11 RALGAPA1 BLZF1 PHF5A CCDC24 JOSD2 RASSF9 LRRC8D PDGFC
Column: 42003_2024_6230_MOESM5_ESM.pdf-59-METTL16

Paper: PMC11076560 (part 2 of 3)
